Paper: PMC9959100
Gene lists read by software from the paper's tables and supplementary files (Rummagene). Names were converted to human gene symbols, whatever the organism studied; row order is not kept.

Column: ijms-24-04225.nxml--Type
Caption: ankyrin repeat and SOCS box-containing 2 (ASB2) and retinoic acid receptor alpha (RARA) [125]. **Table 3**  Roles and targets of m6A-binding proteins and m6A demethylases in cancerIGF2BP3IGF2BP2YTHDF1ALKBH5FTO
Genes (13): ALKBH5, CBLL1, METTL14, METTL16, METTL3, METTL4, METTL5, WTAP, YTHDC1, YTHDF1, YTHDF2, ZC3H13, ZCCHC4

Column: ijms-24-04225.nxml--Target
Genes (6): ASB2, EGFR, FOXM1, FZD7, S1PR3, SLIT2

Column: ijms-24-04225.nxml--m6A-Binding_Protein_m6A_Demethylase
Genes (5): ALKBH5, FTO, IGF2BP2, IGF2BP3, YTHDF1
